Paper: PMC8247612
Source: Rummagene, which extracts columns of genes from supplementary tables. Genes are given as human symbols even where the study used another organism, and not in the table's order.

Column: 11626_2021_Article_591.nxml--Gene
Caption: an internal control. A primer list used in this study is provided in Table **1**  Sequences of primers used for qRT-PCR in this studySox2Oct4NanogALPDSPPDMP-1ONOPNBSPGAPDH
Genes (6): DMP1, DSPP, SPP1, IBSP, SPARC, GAPDH
